Paper: PMC11831233 (part 9 of 20)
Gene lists read by software from the paper's tables and supplementary files (Rummagene). Names were converted to human gene symbols, whatever the organism studied; row order is not kept.

Column: NIHMS2052781-supplement-5.xlsx-LNCaP95_10kb_1379_QIII_genes-LNCaP95_10kb_QIII_genes
Genes (1354): ZFTRAF1, ENTR1, BLOC1S2, CMPK1, C2orf76, DYNLT2B, ARHGAP45, FEN1, TMEM170A, CCDC32, DNAJC30, TSR1, FGD1, QTRT1, MGAT4B, DCAF5, RBBP8NL, TRIP4, ZSCAN22, NT5C3B, VKORC1L1, FAM229A, RPA2, MTCH2, RBMXL1, SLC29A3, CABP4, CORO7, FAM120C, TIMM8B, AHCTF1, SMG5, AGO2, SRCAP, TAF12, HMGA1, CHMP1A, EFTUD2, UPF3A, ASB6, NAGA, POLR2E, SSU72, CYB561D2, RALGAPA2, MRPS18B, RPL10L, HNF1B, TIMCC, SLC4A7, TIMELESS, MESP2, DYNC1LI1, TCF20, ATP6AP1, OSBPL5, ATF7IP, PIGM, NUP160, EEF1E1, ZBTB7A, GATA6, CNNM3, ZNF529, WDR77, NBPF1, TM9SF2, HIP1R, POGLUT1, ANXA4, PIGX, TMEM138, GTF2I, ZNF432, ATF5, TMPO, BCL2, OVOL2, SYNJ2BP, ARHGEF40, SLC9A2, ACP2, REV3L, UBE2L3, C1orf35, UBE2D4, PFDN6, PKNOX1, RWDD4, SPOP, FTSJ1, AGPAT3, PPP5C, C19orf12, JTB, ARMC7, URB2, MELK, GRTP1, NOC2L, FOXM1, RRP1B, FYTTD1, KLHL22, HIP1, EIF2AK4, NOL8, COG8, IGSF3, RCHY1, HDAC7, HECTD3, TAOK2, ANXA6, MANSC1, WTIP, MANEAL, DIS3L, SACS, CILK1, ABHD17A, ADD1, POLR2G, RXYLT1, PHF12, SPHK2, BIVM, ASNSD1, NFX1, EWSR1, SEC16A, AP4B1, BYSL, SPRYD4, KLC2, MLLT11, RRM2, KMT2D, ATP5IF1, MUC20, IDE, ATP6V0E2, PLA2G15, MIB1, TAF13, KLHL8, SPRTN, MRPL34, PCMTD2, TXNDC15, ZNF525, DENND6A, ZNF273, WDR5, POMT2, SLC39A11, DSCC1, CNIH1, SEPTIN10, DRG2, BCL2L12, MRTO4, USP31, RABEP1, KIDINS220, NPLOC4, MATR3, SF3B3, ZNF335, LSG1, ETFBKMT, GLMN, CABLES2, NCDN, NXN, TARBP1, INIP, ZNF614, PDAP1, CAPNS1, TLN1, TMEM184B, NDRG3, ICA1L, SNTB2, JOSD1, FRAT2, DCAKD, AP1S2, SEC11A, CISD3, CHD7, INTS7, TIGD2, EIF4G1, ACOX2, SSRP1, FRMD8, GPS1, BBS7, COQ4, RANBP2, AHSA1, TANGO6, LDLRAP1, NPIPB4, USP49, FRS2, CCDC88A, MAGI3, HNRNPAB, HDDC3, GSDMB, MARK1, POLD3, XRCC2, PDE3B, DDX21, KMT5A, ESS2, ADPGK, PAGR1, FTSJ3, RBMX, MBTD1, FAIM, ADAT1, EIF5A, NRDE2, MGLL, C19orf47, PKIB, CENPI, RAD51, TEX2, CXXC1, BCL7B, FHOD1, DPP9, ELAC1, SLC27A4, CENPM, FUS, DNAJA1, EMB, GIT1, DHX36, SNU13, ADARB1, NDUFAF2, PRR12, PANK2, TFDP1, JMJD4, EEF1AKMT1, PIERCE2, ADPRHL1, WWC3, PSCA, SHTN1, UGT2B28, RANBP6, RPF1, TPGS1, NCBP1, ZSCAN32, COMMD7, PPFIA3, PRMT7, UBE2G1, SENP3, CHD4, CHAC2, ABCD3, COA4, CRY1, TYW5, ASTN2, ABCD4, CDK11A, UBIAD1, ITGB3BP, ANKRD13C, PRMT5, BIN1, EIF3C, MPHOSPH9, YY1, USP11, MTIF2, GEN1, ERVMER34-1, ZNF814, RITA1, PGAP1, BCL2L13, GINS3, STK25, LMF2, TTC13, VTI1A, NEK6, RNPEP, ATP13A1, PSMD2, TCF3, SARNP, SLC25A30, SPTBN2, SETD6, CARM1, MRPL3, METTL5, IRX5, G6PD, MIGA2, BRCC3, MRPS11, EMC10, YWHAH, HDAC4, FBF1, PPIL2, PRIM1, TMX1, MARS2, TMEM129, TMA7, KPNA1, PUS1, APBA2, DUS2, SPIN1, CUX1, LRRC58, MTRES1, DCAF4, SKA2, HYCC1, BMPR2, ZNF786, NME1, ALG1, DENND5B, PHF5A, GLRX2, ZNF232, CHORDC1, DBNL, ZNF561, PDE7A, C4orf46, MAPDA, CDK20, MEMO1, CCDC78, FKBP1A, NAA16, RRP7A, CBY1, ZNF589, HSPBP1, DNAJC6, OGDH, ZNF79, NRN1, LTO1, SLC13A3, SLC25A12, PROM2, NT5DC1, NTMT1, EIF2B4, SVIL, SPATA33, SLC5A6, MAMDC4, CCDC47, HM13, RAD51D, SAMD11, FASTKD5, OXLD1, PPP1R3F, MAP2K3, SAR1B, IQCN, PTPN2, RPS6KA3, CHRNA5, SLC9A1, JCAD, MARCHF6, TEAD4, STX4, ZFAND6, XPO4, RBM6, PYROXD1, TMEM44, USP18, PRKACB, RFT1, AAR2, GPHN, LRRC14, ARL13B, MAK16, FZD5, ZNF71, DDX3X, NADK, DHX33, MOK, MRPS7, ZNF28, POU5F1, ZNF415, H2BC12, CDC37, TYK2, HTATIP2, OXA1L, B2M, L3MBTL2, RFC2, SMOC1, MRPL20, COA3, CCDC51, TTLL1, RNF34, DENND2C, NSUN3, LPCAT3, SFMBT1, DHODH, PAQR4, LRRN1, ARIH2, CBX2, METTL2A, AHI1, FARSA, TRIM3, PURB, RBPMS2, ERCC6L, ZNF875, PI4K2B, DDX11, SIX1, CDR2L, TP53I3, CSNK1G2, SEPSECS, TBCB, ABRAXAS1, NSMF, HSDL1, FNDC10, ZDHHC21, ZDHHC16, ELMO2, PPP1R12B, HMGB3, LMBRD2, IKBIP, CIP2A, GNA12, MPZL2, PCGF6, FBXW8, IFT54, KCNJ14, UBXN2A, RBM4B, NFYC, AP3D1, ESRP2, FAHD2A, PLAA, DPM1, ZNF641, ZNF668, PACSIN3, BRAT1, SULT1A1, TIMM17A, NOL3, AP5B1, GMIP, MRPL9, SEMA3G, CDK5RAP1, DENR, RANBP1, RCC1L, C6orf132, FOXRED1, SELENOM, PREPL, TWF1, POM121C, PIP4K2B, ACER3, UPF2, LARP4B, WDR73, YAE1, DRG1, ABHD11, PRPS1, OTUD6B, MTDH, WDR33, TTL, IDUA, FAM120A, POLDIP2, EAF2, MED1, MFN2, BAD, ZNF611, GPKOW, TPD52L2, SAAL1, LRFN1, PRKCD, SIRAL1, TRPM2, TM7SF3, SMG1, DNAJC7, CHMP6, NAA10, ZNF696, BRD3, PCSK6, TUBA1A, DHX57, SLC29A1, POLR2D, TRIM28, BTBD1, SUFU, OGG1, ZNF551, ENTPD5, ESRRA, NINJ1, MKKS, DHX37, ZNF789, ZHX1, PTRH1, THOC5, HIF1AN, MRPS17, PDPK1, PPP2CA, POLR1B, PGD, SYNGR1, SLC66A1, PRXL2C, GNL1, ILF3, GRHPR, IFI6, APBB1, NFATC2IP, SNRPC, ADCY9, SH3KBP1, DDX56, FKBPL, TBX1, DTX2, TMEM186, TTC31, STX10, DDX49, TMEM201, RBM14, SH3D19, MSTO1, C2CD2, SLC25A44, POLR3H, HPS6, RAB3IL1, ZBTB44, EMC8, REPS1, ZSCAN18, ATAD3A, CDC42EP2, SRSF1, ADAT3, PHLDA3, PIAS1, E2F8, TRABD, CEBPZ, AGRN, NPIPB5, CES2, KIF13A, RASSF7, FBXO30, RAI14, KLHL17, SEH1L, ARHGEF16, LEPROTL1, PCBP2, SGPL1, DNMT1, PPIB, CCND3, EPHX4, PYCR3, DDX52, ZDHHC5, RNF130, SF3A3, LIMK2, SPG7, ELMOD2, CYP2U1, C5orf63, SS18, EXPH5, RUFY3, LRP5, TNRC6B, RBM17, CDC45, CYB561A3, RILPL1, CAD, PRKDC, ATPSCKMT, NCAPH2, SLC5A3, ARL2, SNRPD1, CLTB, DFFA, MCM5, CXCL16, PACS2, TMEM222, METAP1, TSPAN33, PLOD3, ENOX1, SET, SCCPDH, GCSH, RAB6B, TMEM120B, RFWD3, YY2, SLC38A9, FDX1, QRICH2, PCNA, QTGAL, MPP2, ZNF10, GNA11, ZNF253, USP19, LMTK1, RAB23, TMEM243, EPS8L2, EIF2B3, KLHL5, ALAD, IQGAP2, GNB1L, MRPL23, ACOT7, SEMA6A, UTP11, ZMYND19, BAG1, FAM86B1, C1orf116, MBLAC2, GATD1, LRP6, DHX29, RDH13, IBA57, ZNF440, ZBTB35, CLGN, ARHGEF2, CDKN2A, ENOX2, MRPS31, TRIM56, SVBP, TOP3B, KRR1, NBPF11, PURA, TAMALIN, NAA15, ZNF251, KPNA3, PSMB5, PAXX, ERCC6L2, KEAP1, STX18, UBE2F, SEC62, EPHB4, TNFRSF10A, ZNF200, GTF3C2, MECP2, DYNLL1, TMEM177, B3GALNT2, IFT38, NCOA6, NME5, TSEN2, PRR7, KPNA2, GNL3L, ZNF174, CTC1, PSMA5, SUPT6H, SLC9A8, MRPL58, ZNF329, FAM114A2, COQ8B, EPHA10, FANCG, PITHD1, WNK1, NUDC, CAPRIN2, FBXL18, LRRC37A3, UBA5, CNOT9, PCNX2, SFXN4, LEF1, NCR3LG1, DRC10, NFIA, PDIA3, C9orf78, BMI1, NLRP2, CDKL3, IFT88, CPT2, LIG1, TMEM9B, SAMD10, PLEKHH3, ATM, ATG4C, HEXD, C3orf62, DHRS1, DUSP22, BAIAP2, YIPF1, AARS2, CENPO, BROX, PLA2G2A, AP1G2, XRCC6, AP5M1, GNAI2, INPP5B, LRP8, CAMK1, GCLM, BRCA2, SLC25A20, SLC7A6, SH2B2, RAPH1, SLC43A2, SNURF, SHROOM1, RRP12, PACRGL, EFCAB14, TIPIN, NKAPD1, SSR1, KIF2A, ST13, FERMT1, RFX7, NSUN6, SNX19, EFHD2, OSTM1, ATIC, VPS33A, PIGW, RAB3GAP2, NOL9, CCDC124, UGGT1, GINS4, TFB2M, NEXMIF, PCLAF, CD81, ENTREP3, TMEM185B, THAP11, ZNF549, NME6, PVR, CAVIN1, ISG20L2, PWP2, POM121, ZBTB42, TSEN54, ABHD15, ZNF605, GBA2, ECSIT, EXOSC2, TANGO2, LRRC57, LZTR1, ALKBH2, HNRNPUL1, MED14, SLC25A23, ABCA3, OSBPL8, SLC25A19, NAGK, TP53, MRM3, ARRB1, MEGF8, TIMP2, N4BP3, XPO5, F2R, MAP2K6, ZNF782, CDC7, DERL2, ARF3, CPSF4, ATG10, ZNF189, C19orf25, TRAF5, PDE4A, TSPYL2, HCCS, CDIP1, ZNF562, CHAF1A, CSNK1G1, MBD4, SAMHD1, ICOSLG, PDE4DIP, NPIPA8, USP34, AP5S1, PPP1R35, TMEM86A, MAPKAPK3, ARMC5, FDXACB1, RALY, EIF2S3, WARS2, DCTPP1, RFC4, TBC1D13, BCS1L, SPPL3, SKP2, TMEM86B, RAPGEFL1, ZNF19, GPR180, COPS5, MAGOH, PSMB2, KANK2, EIF3J, ZFYVE9, EMC1, RAD52, ZCCHC10, SRR, NUDT18, PAK1IP1, SIKE1, STAT1, ZNF18, NOLC1, NEIL2, ANAPC7, RBM23, NCLN, TAF6L, TBC1D24, SRRT, RNF4, ULK3, HNRNPU, PPM1F, CPT1C, TSPAN17, MBOAT7, TMEM192, POLR3C, NBPF10, ZSCAN25, TMEM70, SART3, HRAS, SDAD1, AGAP5, ATRX, SPPL2A, ASF1B, AKT1S1, TMX2, NDUFAF8, XIAP, ZNF772, TTPAL, KHK, POMGNT1, TKFC, FHL3, ALDH4A1, GRWD1, PAQR6, AKAP5, GPATCH3, ZNF48, UFD1, SRRD, SOCS5, TUBGCP4, MYH10, UBAP2L, HAUS2, SNX17, WDR4, TMEM203, GCN1, LRWD1, PLEKHG3, ZSCAN12, SPIRE2, AGAP4, TOMM40L, GCFC2, MRPS18C, FAM169A, ACOX1, LRRC59, RIC8A, PASK, SCRN3, DEF8, CTNS, DHRS4L2, DDX39A, RHOQ, TOR1A, PPRC1, HAUS1, RARS2, NR2C2AP, USP6NL, C15orf40, PPCDC, RHNO1, SCAND1, SLC35E2B, NACC2, CSPG5, ADGRL1, NFU1, DHRS4, CAMK2G, SEMA6C, INTS12, SFT2D2, ZCCHC7, PITPNA, HMOX2, ITGB5, ZNF598, RTKN, ATAD3B, TNK1, MMGT1, PPM1D, INO80D, PFAS, BORCS6, ZFP41, ZNF35, EXOSC6, APPBP2, CYB5R1, PHACTR4, ERP29, RPS6KA5, POLR1F, SUV39H2, CD68, WDR89, RMDN3, CHD8, FOXK2, RHPN1, HPS5, MDC1, DNAAF4, TIPRL, RBL1, PTER, PSPC1, DTNBP1, ZNF555, THOP1, EPB41L1, INTS8, ZNF331, DNAJC18, CEP76, P3H4, SLC52A3, ITGAE, BRIP1, VPS16, B4GALT2, ATG4B, YJU2, ADCK2, WDR74, ODF2L, CYBC1, ALG10, VPS26B, ZNF346, CEP104, SPATA2L, FKBP4, PTPN9, ZNF320, CPT1A, PPIP5K2, FAF2, ST3GAL2, TP53RK, MCM10, BOLA1, TRIM27, DNAJB12, SGMS2, POLR3K, TTC38, NPTN, TELO2, TXN2, SAE1, TRIM32, GTF3A, TMEM116, GTF3C4, SYS1, SETD7, MRRF, NOL10, TADA3, PRMT6, VSIG10, C12orf43, PPAT, SELENBP1, NBPF20, LAMP1, EVI5, SF3A1, ALG12, ATP6V0A1, PLCB3, MICALL1, REXO4, SARM1, SPC25, ALDH16A1, PDCD2L, TFAP4, ZFP30, SS18L1, EID2B, NXF1, PPP1CA, ZNF317, DDHD1, ORAI1, ECE2, RTN4IP1, ERCC3, BCDIN3D, ABHD14A, PSEN2, TRIM8, LIAT1, EIF3K, H2AZ1, RAB40B, TAF1C, RUNDC1, GMDS, ISCA1, ATP6V1E2, MTA2, RAP1GAP2, SIM2, FBXO31, GBA1, DPP3, PPP6C, TCOF1, FBXO3, NUP43, LSM10, RNF14, ILF2, ERLIN2, SLC25A10, NKX3-1, TBC1D16, BCAT1, SAP30BP, PIK3AP1, SGPP1, SH3BP2, SNAP47, MPV17L2, ETV6, TTC1, AP1G1, ZNF234, COA7, CHERP, CTXN1, XPNPEP3, THAP2, IFRD2, SEC23B, CFL1, CFL2, DENND2B, PKMYT1, CCT6A, SGTA, CAMKK1, RALGPS2, PITX1, URI1, CTDSP1, CARD8, MAX, SNX33, VMA12, ZNF75A, DDX18, SLC15A2, SLC38A7, PTCD3, TMA16, PUS7, TRPM4, FAM227A, TSLIG1, PPP1R14B, PHOSPHO2, FZD8, RBM28, MTARC2, WRAP73, ZNF493, SUOX, RAD54L, ABCC10, BORCS8, EIF3A, SFXN2, CLASP2, PARP9, RUVBL1, FCGBP, GNB4, MEIS1, SLC29A2, PSMC3IP, THTPA, PHKG2, ARB2A, UBE4A, SPECC1, ZNF391, POLRMT, TAF1B, SIPA1L3, AOC3, ZNF585B, ABHD6, NAA60, VHL, CDC42BPG, NDUFV3, RAB2B, KDELR2, XRN2, CNTNAP2, RAPGEF1, ACAD8, MCAT, CFAP97, UNC119B, CHP1, RWDD2B, METTL8, LINGO1, POFUT3, UBTD2, POLR3F, MRPL27, HPS1, PEX26, TRERF1, LIMK1, DNASE1L1, MRPL48, UBR1, TMEM168, DNAJC11, TCF4, MYO5A, PYGO2, PEX6, NAA40, YWHAB, LYN, SDHAF1, CCDC157, ZNF593, CCDC25, NFS1, ALDH3B2, CAMKK2, SLC38A6, RRP9, SHFL, DDX19A, NMRAL1, WNT10B, EIF5, SDC1, SLC2A6, IMP4, KRCC1, RTL6, CIAO1, DGKQ, NABP1, TMEM69, POLE, MYL5, TMEM62, TMEM131L, PHF10, TIGAR, ERLIN1, RRP36, PIGF, KIAA0753, EXD2, ZNF765, HSCB, SACK1F, COQ2, DHRS7B, ARHGDIA, UEVLD, XRCC5, FOXP4, GMEB1, VIM, UTP4, CLN6, HMBS, ZC3HC1, TMEM87A, DDR2, SLC26A2, NDUFC2, TRIM44, RABEPK, PI4KA, CCDC137, WIZ, LDLRAD3, HAGHL, CSTF2, ZDHHC13, ADAP2, CCDC120, ARMC6, SOCS4, EP400, GGA2, TIGD5, HSP90AA1, POLR1E, CNPY2, SULT1A3, EARS2, U2AF2, HDGF, MTCL2, ELOF1

Column: NIHMS2052781-supplement-5.xlsx-LNCaP95_10kb_1104_QIV_genes-LNCaP95_10kb_QIV_genes
Genes (1098): MTHFR, CDK19, SWI5, ASIC1, SLC29A4, MOB1A, PPARD, ALG13, SUMO1, SLC41A1, C14orf132, TMBIM1, TERF2IP, COPS7A, MED19, TMEM45B, CDH1, GRK2, KDM5C, PSMA1, PNPO, BET1L, RPL13A, LAMTOR2, EP300, TMEM39B, CKLF, CBS, UQCC4, DSN1, ATAT1, WWC1, ZNF496, GOLGA1, PPDPF, HARS2, TUT1, ZNF552, RNF111, PRPF18, GSTT2, IL32, CCDC7, LSR, PPP4C, ZNF281, SKIC2, RPL10, TCEANC, PDHB, RNF40, EXOSC1, NDUFV2, MLLT10, TTYH3, CFAP119, GYS1, MAFG, STX17, SNX12, ZNF500, BTN2A2, PTPN6, SDHC, CAMTA1, FXYD5, MTX3, RAB3D, RCN3, PELI3, CTBP1, REX1BD, ASS1, KTI12, UCKL1, AP2S1, RASSF1, MEA1, UNKL, BICDL2, AP4M1, TRMT2A, PHLDB3, PTDSS2, SLC25A16, ETHE1, PLCG1, BRPF1, CEP83, RPL38, CHPF2, MYDGF, ARFIP1, HES4, MAB21L3, PSENEN, ELP2, ZDHHC23, RNF223, AGK, PXK, CCDC163, BSDC1, RELA, CCS, RNF215, EFNA1, ENC1, SOAT1, DDX42, MARK3, TOP3A, SCNN1G, ZBTB6, ELF2, METTL21A, KHDC4, NCBP3, GBP2, PSMD8, FAM117A, PLIN3, FBXO33, GSTZ1, MED13, CIAO2B, BCL7C, SPC24, MLX, EAPP, MSL1, RSBN1, ZNF197, MGME1, TSLIG3C, BICRAL, AKAP8L, ZBTB45, PHF23, RGP1, ZKSCAN5, HGS, FYCO1, AAMDC, MEAK7, DVL1, SENP5, PSMC6, DYNC1I2, USP3, CAMLG, DNAJC14, GPAA1, TMEM143, RAD21, RBM41, VPS29, ABRAXAS2, MAGEA12, INPP5K, GNG7, ACOT8, CLIP1, SNTA1, HOMER1, CHTF18, ARHGAP12, LGR4, SEMA4C, LIG3, TTC39B, SRRM2, CHPT1, PCIF1, TSC22D4, RPL26, SLX4, EIF2B2, TICAM1, SLC35A2, FAM24B, CHD3, EMG1, ARL16, CANX, DCAF12, ZNF586, EHF, TICRR, ENTPD6, MRPL33, OAZ1, RPIA, CXorf38, TMEM8B, PIP5K1A, FAM162A, IREB2, LRRC75B, GANAB, ZNF592, MORF4L1, SH3BP4, PCSK4, GOSR2, TNPO3, CEP57L1, THSD4, FLYWCH2, RIMOC1, TMED9, ZNF587, PLPP3, NDUFB10, ZNF384, ZFP14, ATP5ME, PCTP, TMEM14B, CTDSPL2, ARPC1A, RPE, HIC2, ADNP2, H1-0, UBXN6, VAMP3, MOCS1, OTUD1, PLEKHA5, KNOP1, CRB3, ACSM3, GON4L, BCAP31, CDC73, VEZT, ZNF212, EEF2, GORAB, BORCS7, KIF2C, CLP1, TMEM65, ZBTB17, POR, PWWP2B, PHF20, DDX6, CHCHD5, FLOT1, C2orf42, SNX6, MIGA1, RPLP1, UBE2O, PHF13, CCP110, SRF, SNX21, KRT8, PEX13, TTLL4, INTS1, RPS6KB2, GOLGA3, AAAS, BBC3, STT3A, NKRF, CTAGE4, ST3GAL4, NUDT1, TARS3, SNX13, ELAVL1, RTL10, KLHL9, SLC12A8, POLM, CAPN7, TOM1L1, MBTPS2, USP37, PYGL, MEF2D, ICAM3, C22orf39, WIPI2, DDX50, G2E3, TTI2, DIXDC1, B4GALT7, GCAT, DEDD, TRMT10B, AJUBA, RAB18, COPG1, RUFY2, UVRAG, CDK13, TRMT2B, ARFGAP2, HEXIM1, ATXN7L3, APOOL, PAXBP1, STN1, COQ9, MLXIPL, UBE2Z, CWF19L1, TAF1A, SHARPIN, ASB7, FBXL20, RARA, CADM4, MEX3A, PTGR2, TFE3, KYAT3, MFSD11, DNMT3A, ZNF654, WDR31, VPS45, TDRP, BOD1, SAR1A, CCDC34, ZNF823, CEP89, HACL1, MED26, AGPAT5, ZNF839, POLL, IFT52, ORMDL2, ZNF236, PER1, ARVCF, SGSH, SAMD8, DEF6, LRRC8E, RANBP10, RAB14, BBLN, WDR47, GATC, RCCD1, LDAH, ARL17B, YIPF2, TSR2, RUVBL2, PDXDC1, SAFB2, CCDC110, NBPF11, PIGU, AKAP8, RNASEH1, GCC1, GOLPH3, POLR2K, HOOK2, BIN3, STXBP1, TEAD3, TMEM63A, CTU2, MED25, GRAMD4, VPS52, EIF5B, ZNF250, MPND, RPS2, PRUNE1, TFAP2C, RNF167, CDIPT, PTPRR, RNF208, ANKRD13A, PIP4P1, GRK6, WDR45B, ACSF2, CNOT1, MEX3D, ARPC3, TMSB10, NCKAP1, SLC39A4, PACSIN2, ZNF93, LUC7L, TMEM50A, PIAS3, PRR13, DDX59, TMEM67, CUEDC2, BORCS5, MZT2A, ATP6V0B, CPNE1, TRIOBP, DIPK1A, ZCCHC17, RHOBTB2, ZNF677, XPOT, PRR15L, RHBDL2, D2HGDH, SBF1, RABAC1, MEAF6, ZBTB4, GLB1L, PAWR, NIPSNAP1, RNF44, KRABD3, WDFY2, TMEM205, RNF181, NAALADL2, NDUFAF7, ATP5MG, PPP2R5D, CASP9, ZMYND12, PYCR1, ZNF470, TBC1D3F, ZNF83, GOLGA8A, RNF141, MITD1, FIZ1, CRNKL1, BOK, MED29, PLA2G12A, ZNF687, ZBED5, UQCR11, CAMTA2, C21orf58, DNAJC19, ZBTB43, GTSE1, WDR5B, ZNF524, ZNF669, LSM14B, RBM15, RNF214, DDB2, RESF1, FAHD2B, ATP6V0D1, PRDM10, PALB2, ANKRD39, CGRRF1, NCAPG2, HES1, PCYT1A, CENPQ, FDFT1, ZNF468, PKD1, ZNF813, LY6E, BCAR1, RPL26L1, SAPCD2, TRIM37, ZNHIT3, VDAC1, RBBP5, SIRT5, KPNA6, ZNF784, PNKP, ABCC1, PC, SRA1, ARSG, RNF41, LITAF, USP21, PSME4, TRIM52, IER5L, TTC3, DALRD3, DPH7, SWSAP1, TP53I13, MRPS18A, CHKA, ZSCAN2, MORN3, CIMAP1B, MSANTD3, KDM5A, STX12, ACVR2B, TBC1D2, MMACHC, RAD17, FOXK1, POLR3D, CIART, DHTKD1, ITCH, CC2D1B, TMEM245, TTLL12, TMED10, ACLY, ARFIP2, GINM1, RSPRY1, GPBP1L1, MAST3, UXT, KCTD6, H2AC8, TVP23B, MTMR4, KDM2B, FGFR4, ACOT9, BKGD, TM2D1, FGD6, NDE1, POLH, GFM1, HCFC2, SCAF8, RALGDS, CARD14, ZNF764, CHST12, EFNA3, PRR11, MAU2, MARK4, SPNS1, SCNN1A, MED7, DOT1L, RAB17, TP53BP2, EZR, VAT1, EPOR, CIRSR, GRPEL2, SHPK, CTTNBP2NL, ATL2, MOV10, TTBK2, RAB28, L2HGDH, ESYT1, SNX8, SRP9, MED16, TRIM41, PABPC4, ALKBH4, NECTIN2, ZBTB41, ELOVL1, XPO6, ASL, BICD1, PANK4, ERP44, MICOS13, UGDH, YJU2B, ZNF576, DUS4L, MTF1, LIMA1, STK16, ZNF426, STRN3, METTL27, PDZD8, ZBTB16, CDKN2D, FAM174A, CDC37L1, AFMID, RPL28, NTAN1, AKTIP, KIF14, GK5, SNRPG, ZNF263, ZNF256, ZNF480, ABCA5, TMEM14C, GOSR1, CREB1, BCAT2, CYP20A1, RAB13, DENND11, SPATA2, UCK1, NPIPA7, SETD4, CALR, ASXL1, RNPS1, ARID3A, PGPEP1, ADAM17, PGGHG, CBX7, RSRC1, TMUB2, DCP2, ERGIC3, DAAM1, DARS2, UROS, ARF1, HERPUD1, OIP5, CNPY3, P4HTM, COXFA4L2, NUMBL, MMS19, KCTD13, ZNF891, PANX2, CCNH, IK, PRMT9, OTUB2, GEMIN7, HEATR5B, DBP, ANKS3, UBE2W, ORMDL3, DCXR, SLC7A6OS, SLC27A1, IFT46, POLDIP3, ERBB3, TANC1, SERINC2, MED27, PMM2, USP4, ARL1, ARMCX3, THYN1, RASA1, TUBGCP6, PPP3CB, SNRNP35, TRPT1, ASPHD1, ZBTB37, CLK2, RPL36, STYK1, YY1AP1, HAUS5, USP32, IFT20, NUDT21, SMIM1, ZNF689, TC2N, CSNK2A3, MED11, BAG4, TGIF2, CSNK1E, CRYBG3, GARRE1, LDB1, RLIM, POMZP3, TMOD3, NDUFA5, YARS1, TRAF2, BUB3, PEX10, TEFM, NECAB3, ZC3H7A, FBL, ZXDA, DDRGK1, CYB5R3, KIFBP, RMND1, TSC2, SH3GL1, MRPL2, PRRG2, POP5, CKS1B, KLHDC8B, SMIM14, ZSCAN21, SLC38A12, ABL2, KDF1, HEMK2, BCL7A, SMIM7, KIF23, SCAMP4, MVB12A, OCLN, LIX1L, SNX11, ANXA11, EIF4ENIF1, RBM39, LRRC75A, C1GALT1C1, ORC3, CTSH, MTUS1, ABR, ZNF554, P4HA2, FNTA, ARHGEF39, UBQLN2, RBM25, SIRT3, SMN1, UNC45A, RMDN1, RPLP0, UBL5, ZNF692, NFE2L1, ABI1, ADCY6, SEPHS2, SPTLC1, RHBDF1, STAU1, PPL, HARBI1, ZNF3, PCK2, MIF4GD, CRIPT, ZSCAN20, TBCC, MTRF1L, ETFRF1, BLVRB, OSBPL9, NRSN2, HAUS3, STYXL1, CDC25C, CRYZL1, BST2, MCTP2, CKS2, ZNHIT1, RAD23A, CARS1, SLC35C1, PRPF40B, SYT7, SNAP23, RAB11FIP3, PDPR, CWC25, RPUSD3, KBTBD4, PACS1, DENND4C, TMEM150A, VPS11, GID8, SCD, ODF2, MPI, RNF11, MBD1, PIGO, PARPBP, POLR1H, ARPC4, FAM131A, HSPB1, FKBP8, PAFAH1B2, PHKA1, SRD5A1, H1-2, TMF1, ZNF616, GLIS2, TMEM101, UBE3A, SPOPL, NFXL1, ATP5MF, ADORA2B, SIX4, NLGN4X, CDC26, GEMIN4, DGAT1, MAP3K6, SLC25A11, FBXL16, SPTBN4, HNRNPR, ZNF763, EHBP1L1, PAN2, CHFR, SNRPA1, PDIA5, TFPT, TOLLIP, FBLIM1, OTULIN, ELOVL7, WHRN, POLR2J, BCR, GNPDA1, PLLP, AAK1, ZCCHC8, NDUFA7, TLCD1, LINS1, CEBPD, POLR2J3, LYSET, WIPF2, BRK1, RBFA, SLC25A35, TTC33, PLBD2, TXNRD2, TMED7, RDH11, ATXN1L, GPSM1, MYO1C, RBM12B, PRRC2B, SCYL3, FBXO11, STK10, SLC37A4, GLG1, CHUK, COPA, GPN3, NUDT16, IDH2, STRN4, C11orf24, ALG10B, FAM149B1, ZSCAN23, COG6, COPS2, TOM1L2, PAFAH2, PDE6D, NR1H2, MPST, NSD3, VPS4A, TARS2, DDX19B, APBB3, PPIG, TRIM23, KLHL15, RAB5B, SLC30A7, CENPC, AGPAT1, ZNF280B, ZNF526, KLHL12, FAM3A, PDIA4, ENSA, OSER1, BCKDHB, ANKRD16, ID2, KDM2A, THAP8, RGS3, SMARCC2, ABHD12, STK40, KLHL7, FBXO25, ZNF622, ANKRD13D, NCOR1, CNN2, SLC9A7, ERCC1, BNIP2, MINDY2, UBE4B, FBXO44, TMEM141, ATG16L2, NPAT, FITM2, DNAJC24, CDCA2, HEMK1, UBE2I, KLHDC3, CREB3, SPSB2, BCAS4, SIL1, METTL6, IRGQ, NAXD, ZNF791, IL17RC, NDUFA3, SDHAF2, SOCS7, TEPSIN, KBTBD7, NCKIPSD, MEN1, ASH1L, PPIL3, LZTS3, CCDC150, NSUN4, HOMER2, BTF3, PTCD2, NAA35, VPS33B, C1orf210, ELF3, RUSF1, TMCO6, HINT3, MIEF2, CYSTM1, SLC35H1, SEC24C, ATXN7L2, PPP2R1B, NUAK2, INCA1, VASH2, KLC4, RICTOR, RNF139, FNBP1L, ATPAF2, AMN1, TMEM268, MRE11, GDF11, NFE2L2, TDRKH, CPLANE1, RNF25, BRD8, ZNF623, ZBTB39, SEMA4B, GPR75-ASB3, CRAMP1, ZDHHC8, ANKRD49, CHMP1B, ZNF766, DUSP11, RETSAT, SART1, CSDE1, RBM12, DTD2, RNASET2, AMMECR1L, TMEM127, TOR1AIP1, LRRC8A, DCP1A, SNRNP70, ELF1, PITPNM1, ANGEL1, SASH1, AKT2, MICAL1, PGC, PRR14L, TCAF2, GPATCH2, JUNB, ELP5, PHF21A, MAP3K3, SMPD2, SCAMP3, PITRM1, MAVS, STX7, DYRK1B, ZNF7, PRKAA1, BPTF, ENTPD7, KDM4A, PRDX3, NAT9, NIT1, NOA1, EXOSC10, ZNF701, PIK3C2A, ARRDC1, OCIAD2, GLT8D1, SLC20A2, MRPL19, IER3IP1, PRKD2, EIF3D, MAD2L1BP, OST4, TNPO2, IDH3B, ZNF808, PDLIM5, HERC3, GPR161, FAM156A, RRAS, MRGBP, DHRS13, AEN, SS18L2, PNKD, RAD51AP1, VPS18, SERINC1, SUPT5H, HDAC3, APRT, KGD4, RPL23A, AUH, SPTY2D1, PMS2, RBSN
